Paper: PMC12451401
Gene lists read by software from the paper's tables and supplementary files (Rummagene). Names were converted to human gene symbols, whatever the organism studied; row order is not kept.

Column: JCMM-29-e70854.nxml-TABLE_2-Gene_ID
Genes (38): APOA1 APOC3 CTLA4 CXCL10 CXCL11 CXCR6 CYP3A4 DDX60 DPT E2F5 EAF2 GBP4 GBP5 IFI27 IFNG IKZF2 IL17A KCNK15 KIR2DL4 LAX1 LCT LY96 MAD2L1 MED12L MMP12 NLRC5 OCLN OXCT1 PSMB9 SAMD9L STAT1 TNFRSF9 TNFSF13B TRIM69 UBD UBE2L6 UPB1 WNT9B

Column: JCMM-29-e70854-s005.xlsx-S2-Unnamed_1
Genes (33): ABAT ARSD CAPN9 CD99 CYP2B6 DDX3X DDX3Y EIF1AX EIF1AY ETS2 GCLC GDPD1 KDM5C KDM5D KDM6A LAMP5 ME1 NLGN4Y NT5E OFD1 PCDH11Y PNPLA4 PUDP RPS4X RPS4Y1 SMC1A TBL1Y TMSB4Y TRAPPC2 USP9Y UTY ZFX ZFY

Column: JCMM-29-e70854-s003.xlsx-S6-Supplementary_Table_S6_Results_from_the_correlation_of_RNA-seq_data_with_real-time_PCR_data_using_RNA_from_the_same_biopsies
Genes (38): APOA1 APOC3 CTLA4 CXCL10 CXCL11 CXCR6 CYP3A4 DDX60 DPT E2F5 EAF2 GBP4 GBP5 IFI27 IFNG IKZF2 IL17A KIR2DL4 LAX1 LCT LY96 MAD2L1 MED12L MKI67 MMP12 NLRC5 OCLN OXCT1 PSMB9 SAMD9L STAT1 TAP1 TNFRSF9 TNFSF13B TRIM69 UBD UBE2L6 UPB1
